Paper: PMC9929255 (part 5 of 6)
Source: Rummagene, which extracts columns of genes from supplementary tables. Genes are given as human symbols even where the study used another organism, and not in the table's order.

Column: ADVS-10-2203053-s003.xlsx-Table_S4-Unnamed_8
Caption: only the AMI‐mac transcriptomics data, including 23 POSTEMI‐Small and 24 POSTEMI‐Large exposed macrophages (Table **S5**)  Supporting Information  Click here for additional data file
Genes (995): INTS9, PRPF19, CSRP1, DDR1, NOTCH2NLC, ZBTB7B, ATP2A3, KCNF1, RBPJ, ZNF287, ZNF670, ANKRD12, ZSCAN5A, TSTD2, GCLM, HILPDA, ANKRD46, RBCK1, TENT2, ZFAND4, RHOQ, CD47, SRI, EPDR1, PSTPIP2, ADI1, OSM, DGKG, SLC6A12, LOC102723996, CXorf38, PDLIM1, SLC44A2, SPECC1, LRATD2, PPM1H, CALCOCO2, ZNF557, CLEC19A, SESN3, SEMA4D, CLK1, CRAMP1, PLA2G15, UBE2D1, TBC1D9, SRSF6, PRDM1, CHD1L, DBR1, CLIC4, GNG2, NBPF9, ETV3, FNDC3B, IFITM10, PITPNB, NUP62, CSF2RB, SINHCAF, LAMB3, PC, TRIP10, SANBR, BTN2A1, LTBP3, NFE2L2, CFAP418, NEDD4L, CBLN3, ZSWIM4, SCO1, POGLUT1, SMG9, LRP6, NBN, MED26, PYGL, B4GALT1, GPR141, RBM6, CAPN15, NAXD, PDLIM2, TUBGCP2, POLR1B, SLC4A11, WDR12, HLA-F, NARS1, LBR, MFSD8, SSR1, ABHD2, IRF2, PTAFR, NFKB2, NOL9, CYTH1, SNX10, OTUD3, CACYBP, RILPL2, LRRC41, FPR2, MBOAT1, ANKRD13D, GCNT2, PNO1, SLC35A4, SMURF2, NTN1, BDH1, ATP13A2, EIF3B, GRAMD2B, TAF1C, MB21D2, FMNL3, KLF4, C1GALT1, KPNA5, LPXN, CDK6, WARS2, TNFSF13B, BMAL2, QPCTL, ZNF470, FBXO46, TMEM216, ABI1, TNFAIP8, BCL3, SLC2A6, COPG2, SPINT1, PLA2G4C, RCC2, DYNC2H1, TNFAIP6, PLCG2, DENND5A, IL15, POFUT1, CCL19, G3BP1, AKIP1, LILRB2, COG8, KYNU, TRAF2, FAM89A, DDX18, TRIM39, KMO, NUB1, ATG16L1, DDX46, SLC25A28, SLC7A8, TSEN34, TRAF3IP3, FGD5, ZNF761, MCTP1, E2F4, ADH5, MSI2, ZFYVE28, PGPEP1, MARCKSL1, NID1, RPGR, SLC26A6, HIF1A, DPYSL2, ZBTB2, EARS2, SMAD3, EBI3, IFNAR1, ZC3H10, ZCCHC24, SSBP4, DEF8, GADD45G, THRA, SEPSECS, BTG3, TBK1, COL7A1, IPO9, LSS, RPS6KA2, MAN1A1, ZNF473, TMC6, SHC1, SLC25A15, QTMAN, ALAD, FFAR2, DNAJB6, ASPHD2, AGPAT3, ARHGAP31, CHD4, ZDHHC13, TCF7, NOM1, MID1IP1, TNFSF8, POLR1F, TNIK, AHRR, RAB30, NCEH1, GOLPH3, ZBED11, TERF1, TNIP1, SPPL2A, CTSH, BCS1L, CREG2, TCEAL9, TMEM138, SSBP3, MLLT6, SLC27A1, ZMIZ2, MTG1, R3HCC1, CLEC4E, AGPAT5, RNF139, CRYBG1, LHFPL6, CCL4, ATP6V1E2, DGCR8, SOX13, MAP9, CXCL8, AUTS2, DOCK4, FIG4, LRRK2, DAPK1, NBPF26, PLD6, PTGIR, EIF4A3, IFT22, KIF17, TNFAIP3, MNAT1, ANGPTL4, PIK3CB, ATXN1, ZNF202, MTUS1, RXYLT1, LILRB1, TCF4, MRPS17, GTF2H1, TFCP2, ARHGEF10L, AMIGO1, EEIG2, DTD2, AKT3, UXS1, SFT2D3, USB1, MSRB1, TERF2, TXLNB, SGPP2, MARCHF3, TTLL12, RETREG2, RNF125, MYBBP1A, MORC2, ERLIN1, ARMCX3, TUFT1, ACSF3, LAD1, SNX20, PGBD4, MTMR8, CD44, DHRS9, UBXN4, MARCO, GALE, IFNGR2, KIAA2013, MAN2B1, GDI1, HEATR1, FILIP1L, LPGAT1, SLC41A2, ANO9, ANKRD49, PLEKHG3, QSOX1, ZC3H12C, PWP2, EHD1, DESI1, PIP4K2C, CORO1B, SYMPK, MTCP1, PSPH, PDGFB, ALDH1B1, BATF, SLC39A11, TLE5, CCDC174, AKAP1, CAMKK2, HNRNPC, TMEM117, SPATC1, STX10, FBXO33, ZNF286A, PEDS1, MIPEP, CTH, TNFRSF9, ACACB, KCTD5, STAT4, TBC1D24, NECTIN2, XPO6, SIGIRR, CIAO2A, FCHSD2, ACYP1, WDR89, MGLL, CLINT1, PHF10, ZNF28, GPR84, RBBP7, MAP10, NEURL2, P2RX7, SPMIP4, CORO1C, CNIH3, THEM6, ZFP92, ALOX5AP, CDKN2D, ICAM1, SOAT1, ITPK1, UBE2Z, VOPP1, ASS1, BORCS8, SORT1, PPIF, NINJ1, RWDD2B, PRKRIP1, DENND2B, SUSD6, TMEM53, NOLC1, TNFRSF21, STT3B, RAB12, CASZ1, EPM2AIP1, NFKBIE, TAX1BP1, MYEF2, PNPT1, TBC1D4, UTP15, AKT1S1, RTN4R, TCIRG1, ZBTB46, USP13, OPA3, SLC43A1, LYSMD2, TBC1D10C, SLCO3A1, PTPN1, ZFHX2, GBP3, SLC35F2, ECHDC1, NIBAN1, ATG13, ZNF347, CEP63, CRTC2, PTGER2, TRIT1, JRKL, CNN2, NEURL3, GPR35, PLCD3, LXN, ACHE, CDK5, PRPS2, GRHL1, TRIM36, RBM4, GBP2, CDC42EP4, HDGFL2, JADE3, RBBP9, MMP7, CFP, MYL5, FES, FHOD1, PVR, EFCAB11, IVD, PPM1F, SHPK, IL18BP, IRAK3, NKIRAS1, LRCH3, CLP1, SEC22B, RFFL, THNSL1, CHST2, IL4R, RGS19, PAQR4, SLC9A8, ARSB, ZCCHC7, FBP1, DGLUCY, ABCF1, P2RX4, NONO, GRK6, ITFG1, LRG1, FITM2, TDP2, GNA12, EVI2B, PTPRJ, TBC1D2, RNF122, TRMT9B, IL18, SENP8, LYRM7, AP1S1, TMEM209, PLOD1, TMTC1, DNAJC16, ACSL1, PLA2G4A, KBTBD6, AIFM1, RILPL1, USP6NL, DPH6, PDCD1LG2, STK24, NAPRT, ZNF136, AGFG2, SMIM14, KATNAL2, FAM13A, RASL11A, PPP2R5D, SF3B4, PUS10, SRGAP2C, APOL3, VRK2, SENP6, NADK, WDR26, ZNF292, RASGRP1, PRKAB1, TMT1A, TAF8, DDX3Y, DHX58, BTG2, KLF16, CTSF, ANAPC2, SHMT1, PFKFB4, BOP1, LY86, ZNF529, ARHGAP22, AHR, NOD2, CARD16, TES, ADORA2B, TYMP, KLF8, TENT5A, MSL2, ZNF219, CYB5R2, CYP7B1, SLC29A1, OTOA, GCH1, ITGA1, SIKE1, PARP10, GSDME, COL24A1, ZNF502, EFR3B, POLD1, RSF1, MED14, IDH1, TFEC, MYO1F, CYB561A3, VHL, BRD10, EXOC2, PITPNC1, DCAKD, HIP1, B4GAT1, OAF, CLIP4, ADA, C5orf15, PPHLN1, RHEBL1, PTPRO, WDCP, VEZT, ISG20L2, ZNF155, CASP4, VAV1, BTBD10, ARL14EP, TCAIM, ZNF433, CDC42SE2, RUFY3, HEXIM1, PTGR3, SS18, NCAPH2, BLOC1S3, SLC1A3, NAB1, GOPC, PDE4DIP, PRKD3, TOR3A, KCNAB2, SIRT5, BIRC3, AFG1L, NCF1, ZNF57, CHCHD6, ZBTB5, NFKB1, CLK2, YJU2B, B3GALT6, WDR3, TP53, NAT10, KRI1, SCARB2, KCTD2, ATF5, MAN1C1, RNF2, PROCR, IRAK2, PNRC1, GPATCH2, IRAK1, MTFR1L, ATXN3, IL21R, RABEP2, HAL, HCK, VPS54, XAF1, ERCC1, DIRAS1, FPR1, TBC1D2B, CPSF7, CORO2A, CCL2, SLC17A5, TMEM248, PABPC1, ZNF408, PLAU, KLHL22, MYH11, RAB5A, CPVL, HIC1, C11orf21, RSRC1, WNT5A, DDX59, ZNF26, JAK3, PPP1R37, SOD2, NKAPD1, OXNAD1, BID, GBP4, ASB1, ABCA5, OSTF1, GIT1, LTA4H, IL6ST, SRSF7, SLC25A34, UQCRC1, IFIH1, ADK, FKTN, GALNT11, ATG7, APBA3, ULK2, GFOD2, CEP41, SNTB1, LYN, EIF5A2, GPR132, ANKRD33B, RMDN2, ZGPAT, MNDA, ABHD5, TMEM255A, PEX14, SLC43A2, IFT57, NDUFS1, RAP1B, PPM1A, PARP14, WBP1L, MEF2A, SKIL, TXNIP, CCL3, CHKA, LYRM4, DAPP1, ARL3, ZC3H7A, CLEC4D, GSAP, PTPRA, FRRS1, GBP1, HARBI1, NSMF, LARP1, NRGN, ACER3, TPD52, PHF11, MED9, SELENON, CD40, CST3, TBKBP1, TRANK1, IFT56, SLC25A16, RBM47, BCAT2, ITGB7, CPOX, NFIX, MIS18BP1, ATP6AP1, AP1S2, COXFA4L3, GPR180, SP100, MAP1LC3A, GALM, TMEM81, MVP, EPB41L3, COL6A1, SAMM50, SYNC, CYLD, FGGY, DAP, KBTBD2, GON7, POU2F2, RHBDD1, JAK2, SH3BP5L, RNF144B, CPSF4, JAK1, NCSTN, SIK3, IL6, PCYT2, CYRIB, KCNMB1, RASAL1, UBE2E1, TRIM8, NCK1, TIFAB, HIVEP1, CTU2, NRAS, NRBF2, EMP3, SLAMF7, FKBP14, SMARCAD1, NPEPPS, ETV6, IL4I1, SLC26A11, RELB, EZR, ODF2, MSANTD4, BAIAP2, PROS1, RELA, GPR146, WDR75, PTGER4, LYPLA2, IL18R1, PRAM1, NEO1, DUSP16, ETV3L, KATNB1, GBE1, CD80, SPA17, SLC25A32, SERPINB9, LACTB2, RFT1, NFE2L3, FXYD6, RAB10, TYW5, SAMD10, SLCO5A1, FSCN1, DRAM1, ASCC3, FCN1, PYM1, ARHGEF3, GPNMB, DZIP1L, CLIC2, ARSK, IL1B, CMIP, IKBKE, RIC8A, YDJC, SPATS2L, AZIN1, SHOX2, CUX1, PUS7, INPP5E, LRFN4, SLITRK4, RRP9, ZNRF2, PNPLA1, HS3ST3B1, UBE2E2, KIAA1191, SPTBN4, EPSTI1, ASRGL1, DYNLT3, DOK1, PNPLA6, SMPD1, WTAP, HAPLN3, SAMD14, FKBP5, RNF115, AMPD3, CDKN1C, ATP2C1, CD48, HNRNPL, TRADD, ZRANB2, IL15RA, SNAP23, ZNF395, HACD2, TESK2, STOML1, VILL, VCAM1, KIAA0930, RCBTB2, TRIM13, TTPAL, RFTN1, NFKBIA, KPTN, ALDH1A1, MAP1S, RCN1, CDCA7L, RDH10, GIMAP5, REPIN1, RBBP4, NRP2, ZNF257, SPR, MCOLN2, SLC25A43, CBX6, NPRL3, SESN1, RPRD1A, PSMA6, NFKBIZ, SLC25A44, SDC1, CCL4L2, EIF4EBP1, ERCC6, CBX4, DHODH, OPTN, SLC11A1, FABP5, ELOVL7, GRAMD1A, PGAM1, ALDH16A1, MMP19, IER3, VPS11, TCF25, INSIG2, S1PR4, CDIPT, C3orf38, TNF, MYLIP, MCU, ZBTB17, ORAI1, TNFAIP2, RPL7L1, MAOA, B3GLCT, SRSF10, CCDC71, DUSP10, FFAR4, ALDH3B1, BCL2, CFD, KIAA1549, ZC3H7B, DYNLT2, ZBTB10, LRRFIP2, TRIM26, CNOT11, PSMB9, ANKRD28, CXCL6, ABHD17C, ZSCAN16, TRAF3, THEMIS2, CD164, PCGF1, GIMAP8, OTUD1, PINK1, ST3GAL1, PLXNA1, TNFRSF10B, POLR3E, STK40, XPO5, TRABD, PTPN22, RGL1, FOLR2, PPP1R18, MIGA1, IL10RA, SGK3, PARVG, VWA8, N4BP2L1, GTF2IRD1, FMNL2, TMEM234, KNSTRN, UQCRC2, VSIR, SIAH1, AP1S3, CASP1, TMEM168, FRK, ARL10, MROH6, ICOSLG, LIMK2, SLC8B1, ZBED5, TAP1, HMGN2, NLRP12, C6orf47, IFNAR2, NUDCD1, CD38, TCTN2, ADPRH, SCARF1, NFS1, CLCN2, SAFB2, IDH3B, PDE4B, EXOC4, ANKS3, ANAPC7, MEX3D, HDAC5, PRKAR1B

Column: ADVS-10-2203053-s003.xlsx-Table_S4-Unnamed_9
Caption: only the AMI‐mac transcriptomics data, including 23 POSTEMI‐Small and 24 POSTEMI‐Large exposed macrophages (Table **S5**)  Supporting Information  Click here for additional data file
Genes (775): ARPP19, TMTC3, SKIC3, FKBP7, ILK, DIDO1, R3HDM1, SLC26A2, ZFAND6, FAM32A, CCSER2, ATG5, PRPF18, LMAN1, PRKAG1, RBMX2, CPD, TTF1, RAB3GAP2, TMOD3, IDNK, FNDC3A, PIK3CG, MRM3, KDM5B, NAA20, ZNF264, CRACR2A, ZNF518B, PANK3, LMBRD2, IFT46, SCAF8, ZNF41, UBR3, ANKRD17, TMED8, ZNF141, RNPC3, LURAP1, TTC17, CHEK2, NUP153, FAM151B, CLOCK, LRBA, ZNF407, TET2, ZSCAN12, RELL1, ZNF708, NBEAL1, HIPK3, CLIC1, SLMAP, TTC21B, USP34, ALKBH4, DST, MICOS10, MTIF3, PIGBOS1, DCTN2, ATP10D, HOOK3, RHOA, LY6G5C, UQCC4, EBP, ZNF81, CLASP2, CCDC93, GFER, RO60, TMEM131, KIDINS220, PIAS1, TRAF6, AGO2, SMARCC1, ARHGEF12, PARG, ICE2, FNIP1, VPS13C, THUMPD1, REST, SESTD1, GPATCH8, HNRNPDL, TCF20, ODR4, TUG1, DFFA, LZTR1, SMC1A, PIK3C2A, VIRMA, FMR1, TASOR, TUT4, MYO9A, IGF2BP2, ZNF850, LUZP1, MED13, AQR, CGRRF1, PSMG3, ZBTB41, NUDCD2, ZDBF2, ARMCX4, MRPS22, TNRC6B, ITPRID2, NFE2L1, UGGT1, PIGP, PPP1R35, FJX1, NF1, TRAPPC8, AKAP11, NEB, ZNF770, ZNF765, LARP4B, ZNF91, PARL, TPRKB, LUC7L3, MAP3K2, UNC50, ATF7IP, UBFD1, DNAJC13, ENOX2, TECPR2, BMP2K, ZNF180, EIF3A, DNAAF2, ZSCAN31, CPED1, ARID2, CBX5, SDR39U1, HDAC1, PBRM1, TLR6, MED1, CCDC61, DMTF1, ZNF678, ADNP2, KAT6A, NIPBL, AHCTF1, SCAF11, CLK4, MED6, DOCK7, CD109, PAXBP1, LTN1, AHNAK, ECPAS, TRIP11, EMSY, LARP7, BRWD3, ATM, ZNF25, ZNF222, ZNF283, PRDM10, CEACAM3, RICTOR, BRF2, SMPD4, IFTAP, ZNF260, TMEM11, ZNF526, ZNF638, NIT1, ENDOG, CILK1, SETX, PSME4, ATG3, RELCH, MPHOSPH9, USP31, PRKCI, SMC5, CDC42BPB, TMEM128, MYO18A, KAT5, BLTP2, GPATCH2L, MYL12A, USP46, HAUS6, ZNF106, UBXN7, LPP, BRWD1, ZNF611, KDM5A, MBNL1, HECTD2, SPEN, AGL, RNF216, ETNK1, SNAP47, POLA2, MARCHF5, MGA, CASP8AP2, CEP350, SYNE1, VPS13D, MBTPS1, UBR2, SHPRH, FRYL, NBEA, ESCO1, N4BP2, NRIP1, TAF12, RWDD2A, MRPL57, RBBP5, VPS13B, PRKCE, CCDC127, DHX29, DCTN6, SLC25A36, MMADHC, DOCK1, LYST, METTL26, CFAP298, ABCC10, FRS2, MDN1, PPFIA1, RALGAPA2, ZNHIT2, SETD2, TNKS2, IGFBP7, CRYBG3, RANBP2, BTBD7, TRIP12, GLOD4, RAB23, ATXN7L1, TAB3, RB1CC1, CNBD2, ZNF891, ZNF197, APOOL, BCLAF1, FBXO30, GABPB2, PCF11, CCDC186, ZNF24, YTHDF3, ITPR2, ENSA, TOPBP1, DIS3L2, USP37, RESF1, ATPSCKMT, RBBP6, TULP4, NUDCD3, RFX3, GOLGB1, FNTA, UBE4A, MBTD1, INO80D, XYLB, RBM45, FBXO7, NSD3, CEP295, PLAGL1, ST18, NT5C, POLDIP2, FOXN2, FOXO3, ZNF566, NPAT, ATRX, PRKDC, ITPR3, SERAC1, BAZ2A, JMJD1C, EDEM3, SPOPL, MACF1, ZNF461, NAIF1, ACAP2, ALMS1, ZBTB37, WAPL, MTLN, SLC25A14, SIRAL1, ATG2B, PHC3, ZNF594, DYNC1I2, MCAT, CHD8, ERBIN, TRMT61B, EFCAB13, ZNF518A, ZNF506, MED13L, RBM15, ZNF805, KAT2B, C18orf21, BRAF, VPS13A, UTP14C, USP40, CHD1, ZNF236, RC3H1, DCBLD2, UFL1, ZBTB38, LENG1, PKN2, ANKRD52, HIF1AN, CLTA, HMBOX1, ZKSCAN1, ARRB1, ERCC5, PTAR1, NBPF14, BAZ2B, CEP170, USP8, STAG1, ANKRD36C, SFSWAP, FBXO36, HUWE1, UBR4, TMEM256, RMND5B, BAK1, PRR14L, CEP290, DDX6, CNOT6, WDFY3, MORF4L1, COMMD5, CFAP97, WASHC4, TRIM23, NCOA6, ICE1, SNRPA, DNAJC17, EBAG9, NSD1, CEP112, ZNF485, MTR, USF3, ACBD3, MDM4, ZNF440, PUS7L, AK2, TTC3, ZFY, MKLN1, FGD6, KMT5B, FKBP3, ZNF404, AFF4, ACACA, PRDM11, HERC1, PJA2, CEP43, DYNC1H1, CEP192, SECISBP2L, MINDY2, SENP7, PGAP1, SETD7, RBM41, ZNF432, CLASP1, PDS5A, TMEM18, TMF1, CBR1, IFT20, PIK3CA, CISD1, GCC1, PURA, NFYB, MLF1, BLTP1, DICER1, CDC42BPA, NFAT5, RLIM, PAPOLG, GAPVD1, NCR3LG1, SERTAD3, TOMM20, LCORL, HYAL3, TRIM37, VCPIP1, KNOP1, TADA1, STRADA, GIGYF2, MAN1A2, GSK3B, NBPF12, STXBP4, TRPM7, TSC1, BPNT1, ZNF644, CKAP5, METTL5, MRPS5, EDRF1, CCDC126, FHIP2A, DCP2, CDK13, ERC1, ITPR1, PTPN11, HORMAD1, MATR3, GGPS1, EHMT1, TNRC6A, TPR, DEAF1, CTTNBP2NL, ZNF813, NCOA3, BLTP3B, TMEM101, TOP2B, KCTD1, MIB1, CHD6, CPAP, MORN1, GTF3C6, RFESD, ATR, LOC102724200, FBXO41, ELP1, ZNF621, SUPT6H, RBM23, ZXDA, DROSHA, TMBIM4, MRPL1, AP5M1, FAAP20, SNUPN, FAAP24, BPTF, CUL5, RANBP6, PTPN4, TACC1, TNKS, ZNF343, ZBTB26, APC, ZCCHC17, SYF2, GOLGA1, ARHGAP21, ATXN7L3B, LATS1, PDIK1L, ZNF221, TAOK1, BRCA2, ARFGEF1, SUGP1, ZHX1, YTHDC2, FAM91A1, TAF1, CEP162, WIPF2, ZBTB40, REL, TRRAP, STK4, MRPL45, DDI2, TLR1, NKAP, ZNF107, DTD1, MYCBP2, EP300, INTS12, ZKSCAN8, MPHOSPH8, ARV1, CREB1, EVI5, B3GALNT2, DOLK, POLR1D, ALS2, KLHL11, AKAP13, SNAPIN, TOGARAM1, CLTC, DMXL1, C9orf78, ZNF501, ZFC3H1, RNMT, KLHL8, ZSCAN21, KCNIP2, NBAS, DNAJB14, KMT2A, QSER1, ALKBH8, CHD9, RUFY2, RPP38, FAN1, ATF6, BIRC6, FAHD1, UBR1, PSMB8, NFYC, CCDC144A, MRPS11, STRN, GIT2, UHMK1, USP9X, PLEKHA8, N4BP2L2, SLK, CHTOP, SOS1, CAMSAP2, ZNF724, SPATC1L, GON4L, CLIP1, PAQR6, COPS4, HDHD2, GTF3C4, RIF1, DLG1, WDR36, MRPL22, FUNDC1, RALGAPA1, LY6G5B, NUFIP2, ANKIB1, USP9Y, LNPEP, FBXW2, CLCN5, CHRAC1, PSMC2, MTX3, SACS, UBN2, MTFMT, RLF, LTB, CASC3, EIF3K, ANKRD36, SON, EFR3A, CTDSPL2, NOMO3, ZNF75A, GCN1, NKTR, CPLANE1, FLYWCH2, PARVA, ZNF808, TMPPE, TUBD1, FOXJ3, ZFP91, TAFA2, DXO, EDC3, FMC1, BMPR2, DUSP18, ZNF525, BOD1L1, NUP155, AGO3, WDR33, ZMAT2, RTF2, ELK4, DIAPH2, PHF12, UBAP1L, SIRT6, GNPTAB, LMLN, GPAM, ASH1L, CDK12, SMARCA5, ARFGEF2, ZMYM4, ZNF318, EIF4G3, MON2, PRPSAP2, ITSN2, BUD13, PRKAB2, XRN1, TTC14, ZNF280C, ZNF469, NECTIN4, SUCO, SAT2, FAM120C, USE1, GAN, KMT2E, SMG1, HEATR5B, ATP11C, CDA, ZFP69B, CCNT1, ZNF382, CWC27, YLPM1, ZKSCAN2, APPBP2, DUSP28, TIGD1, H3C6, TRIO, ZNF888, EXOC6B, HELZ, ZNF573, ESD, COQ6, RBFA, IFI27L1, MCPH1, FER, RC3H2, IQGAP1, MYSM1, MAT2B, IPMK, RABIF, ZNF12, ARL16, SBNO1, RBAK, NCOA2, CEP295NL, XPO4, MAP3K4, KMT2C, CCDC14, USP24, RRAGC, ELP6, CTSW, BTAF1, YOD1, SYDE2, NIN, POMK, CLCN3, ZNF460, UBR5, AVEN, HDAC10, CPEB4, KIAA0586, ZNF148, ASXL2, ARHGEF7, ZNF800, ZNF451, GIN1, ZNF135, PHIP, POLK, PPIG, SMCHD1, EEA1, PHF3, RNF123, DNTTIP1, ZFP3, TBCC, PDZD8, KTN1, RABEP1, RMND5A, TMEM126B, HEATR6, BDP1, ZFHX3, AKAP9, ZFX, PDS5B, CNTRL, MIER1, ERCC6L2, DMXL2, RFX7

Column: ADVS-10-2203053-s003.xlsx-Table_S4-Unnamed_10
Caption: only the AMI‐mac transcriptomics data, including 23 POSTEMI‐Small and 24 POSTEMI‐Large exposed macrophages (Table **S5**)  Supporting Information  Click here for additional data file
Genes (53): COPB1, KCNK6, RRP1B, FAH, PPIB, LIG4, TRMT1L, USP47, BLVRB, KIF5B, NMRAL1, YIF1B, RECQL, PTMS, DENND1B, NEMP1, LRRC58, MARCHF7, DNAL4, MVB12A, MORC3, PGRMC1, SUMO3, NT5C3B, PHF20L1, SLC61A1, TBC1D23, ZDHHC17, G2E3, IPO7, MTREX, EXOC5, MTMR9, VPS50, SLC25A1, U2SURP, CHM, TMX3, OPA1, GXYLT1, BRI3, MAZ, CAND1, DIS3, MRPL28, HMGCL, LRPPRC, DNM1L, ZNF581, CCDC82, USP38, LYRM9, FAR1

Column: ADVS-10-2203053-s003.xlsx-Table_S4-Unnamed_11
Caption: only the AMI‐mac transcriptomics data, including 23 POSTEMI‐Small and 24 POSTEMI‐Large exposed macrophages (Table **S5**)  Supporting Information  Click here for additional data file
Genes (381): KANSL3, STRN3, OSGEP, SYVN1, MTG2, LDLR, ZDHHC5, WWC2, MAP3K10, NAAA, GNA13, UCP2, SMG5, MGST2, GUCD1, LDHB, RNF31, PURB, NIPSNAP3A, UTP20, ABRACL, SLC5A3, POLB, POGK, KDM6B, KHK, COG3, ALG11, SFT2D1, KLHDC10, RAC1, KBTBD3, PYCARD, DDX19B, ACAT1, RTP4, SMIM29, CHERP, ABL2, HEG1, ERG28, BTBD19, SLC25A4, GEMIN5, NINJ2, ARAP2, MRFAP1L1, PHACTR2, SEC61A1, YME1L1, KPNA4, PNPLA4, BMS1, EAPP, SBF1, UBQLN1, PPP4R3B, NUDT6, SETD1A, RNASE6, COMMD7, NUDT1, RYBP, RPAP1, ARHGAP5, CLEC2B, FNIP2, CLEC16A, CNOT6L, CELF1, SUCLG2, POM121C, PHRF1, MYO1D, PROSER1, TMEM63B, DHX34, AMER1, PDCD6IP, TMBIM6, HDAC4, PPTC7, SLC39A9, TLK1, DHX16, SLC35A1, TIPE2, CSNK1A1, KBTBD7, WASHC3, DMAC1, NDUFB10, NPC2, GEMIN2, FNTB, ELF4, BPHL, COMMD9, REXO1, GOLGA3, ANAPC13, CD72, LRTOMT, NUP37, NTPCR, NEK6, SERPINB1, ANKRD40, SMURF1, ADCY9, NTAN1, SCAF4, NSUN3, MIEF1, DHX33, WASL, SLC39A14, DAG1, DDX3X, GPX1, DHX38, KIF3B, KATNA1, SVBP, PMM2, WDR82, NECAP2, IFT52, PITRM1, RPRD1B, ZNF335, RUNX1, NCOA1, ZNFX1, ZFYVE16, BPNT2, TM7SF3, TMEM254, ZDHHC21, AAMDC, ATP2A2, GAK, FASTKD5, NUP98, APOE, PDHB, LAPTM5, HEXIM2, ABITRAM, IGBP1, TSC22D2, TSPAN31, BAZ1B, GTF2A1, DIPK1A, CSGALNACT2, TNS3, ZNF229, NUP58, AMMECR1L, SACK1G, H2AZ2, ZNF688, SCP2, ACYP2, GPAA1, SMIM15, SYNRG, AFAP1, MCM3AP, RAB3GAP1, USO1, SPTSSA, NME4, TRAPPC1, ARCN1, CASP8, PTCD1, NR3C1, CBY1, LRMDA, CPPED1, TTC19, ARRDC1, CHMP3, RALGAPB, SCAF1, RPS6KA3, NABP1, TCEAL8, CEP15, CSNK1G1, FMN1, UBE2E3, ZNF430, ZBTB1, SAMD4B, WDFY1, FBXO45, NAV2, FASN, TBC1D22B, PPT1, NT5DC1, TXLNA, CYB561D1, CASP6, NIPSNAP2, QDPR, HYOU1, XIAP, HDLBP, STAG2, SERINC5, MMUT, EID1, CCNDBP1, METTL18, NOAZFP, RSU1, ARHGDIB, PRKCH, TBC1D22A, FAM168B, ATXN7L3, WRN, MAPK6, RAB5C, UBE2O, PPARGC1B, PAFAH1B1, MRPL48, TRAK2, RAPGEF1, REEP5, RMDN1, FYCO1, EML4, STXBP5, PIKFYVE, SCYL2, FUCA2, MAP4K4, HENMT1, PAPOLA, TTC28, TCEAL3, MECP2, TNPO2, CZIB, BRD4, COMMD10, CAPZA2, ATP11B, HNRNPU, MGRN1, SS18L1, SETD5, CUEDC2, RAD54L2, SLAIN2, IDE, RAPGEF2, THYN1, CCNK, DRAM2, BEX4, CD81, BRPF1, POM121, HLA-DMB, NPIPB3, NUBP1, MON1B, AGPS, TTL, CCDC88C, AP1G1, INTS2, DNHD1, SUGP2, ZFR, ZSWIM7, FLNB, DPP8, PCTP, STX8, FUBP1, SOCS4, INTS6, LPIN1, PDE4A, SAMD8, XRCC4, CIBAR1, CCDC43, RAP1A, REXO2, PHYH, IKBKG, SUMF1, RAVER1, MRM2, GSTK1, KCP, RPTOR, H2AJ, FCER1G, RSPH3, CACUL1, TMEM187, FKBPL, BCORL1, MOSPD3, SREBF2, RNF14, VCF2, BACH1, GALT, CRYZL1, FAM120A, KLHL21, PPP6R3, CWF19L2, ANK2, TRAPPC11, GKAP1, TNPO3, MGME1, CGGBP1, FAM20B, NUS1, SEC23A, UBP1, SPAG9, DHCR24, RAB8B, HYCC2, DHX30, DCAF1, AVL9, DNAJC3, YIPF1, SF3B3, CENPQ, CAVIN2, ZNF778, MAP3K13, IBTK, ZBTB43, PPP4R2, FLNA, COQ10A, ARK2N, RAB9A, SIGLEC7, TNPO1, LST1, MBIP, BAHD1, CDC27, PTPRN2, DYNC1LI2, KYAT3, POP5, SEC24C, CNOT8, TMEM243, CAMSAP1, CHUK, DTNBP1, MOCS2, KIAA0232, COMMD8, ZNF521, NSL1, RGS10, CFDP1, BCL9L, FANCL, SENP5

Column: ADVS-10-2203053-s003.xlsx-Table_S4-Unnamed_12
Caption: only the AMI‐mac transcriptomics data, including 23 POSTEMI‐Small and 24 POSTEMI‐Large exposed macrophages (Table **S5**)  Supporting Information  Click here for additional data file
Genes (67): ZNF428, EVA1B, ALKBH7, DGAT1, REX1BD, PRPF6, NUDT18, MYDGF, BORCS6, TMED9, CAPRIN1, POLR2E, SCAND1, PTGES3L, NOP53, UBXN1, FAM234A, TIMM29, GNB2, FBXL15, IFI27L2, AIP, B3GALT4, TAF2, SEC23IP, PTDSS2, CCS, CHLSN, DPM3, CDK11B, EMC10, CCM2, STXBP2, GTPBP10, C11orf68, TMEM160, IRF3, ZNF524, FKBP8, ETFB, PCBP1, ZNF582, RENBP, FAM174C, NFKBIL1, UBXN6, COPS6, WDR18, PEX3, SIL1, JMJD8, ZNF580, GPANK1, ZBTB22, TMUB1, RRAS, TMEM250, BAX, ZDHHC24, TMED1, LMAN2, HCFC1R1, NELFA, KPNA3, OGFOD3, MAF1, C11orf24

Column: ADVS-10-2203053-s003.xlsx-Table_S4-Unnamed_13
Caption: only the AMI‐mac transcriptomics data, including 23 POSTEMI‐Small and 24 POSTEMI‐Large exposed macrophages (Table **S5**)  Supporting Information  Click here for additional data file
Genes (109): MEPCE, PSMD9, WDR35, DNPH1, SDF4, RCE1, CARD19, SLC10A3, MCRIP2, CIAO3, SLC66A2, RAB40C, ENO1, MED18, METRNL, TWF2, FKBP2, PQBP1, ERAP1, ARPC1B, PIN1, AURKAIP1, DRG2, ZNF280B, OGFR, MAP2K2, QTRT1, KLHL15, CYTH2, ATG101, ARFRP1, FPGS, FAM3A, ARF1, CD151, PPAN, SDF2L1, PSMB6, SLC16A3, AAMP, CCDC124, CRNKL1, DDX49, BCL7C, CCDC9, SLC66A1, MOB2, HSPBP1, HAGH, SDHAF1, TPGS1, CAPN10, TIGD5, CD2BP2, CDC14B, HM13, MBD3, DUS1L, HNRNPA0, DDRGK1, RBM42, YIPF3, DRAP1, RALY, RAB5B, MIIP, B3GAT3, DOHH, SART1, MIEN1, CYB5R1, NUDT12, MFSD11, MT-ND5, CREM, MRPL41, PDAP1, EMC6, THAP4, CDC34, CPNE3, TSR2, LRRC47, GTF2F1, ZNF511, FADD, TSSC4, ATG4D, THOC6, KDM4A, BRMS1, RNH1, CHMP1A, POLD2, DHRS4L2, PLIN3, NUDC, CTDP1, CNPPD1, RUVBL2, ARGLU1, PPP1R12C, DHRS4, NUDT5, TP53I13, ZNF776, RPUSD1, SPSB2, TUBB4B

Column: ADVS-10-2203053-s003.xlsx-Table_S4-Unnamed_14
Caption: only the AMI‐mac transcriptomics data, including 23 POSTEMI‐Small and 24 POSTEMI‐Large exposed macrophages (Table **S5**)  Supporting Information  Click here for additional data file
Genes (1063): CUTA, NUDT16L1, EXTL3, SMARCB1, ASF1A, ZNF532, IP6K1, BSG, SRD5A3, ATP5MG, ARID1B, BBLN, GOT1, NHP2, RPL22, COX14, DPY30, LSM6, TOMM7, DAD1, BCR, EEF1B2, TTYH3, ANTKMT, TOP3B, ANKFY1, PRDX2, PAK2, ELF1, RPL13, RPS12, CHMP4C, EP400, IGF2R, ITPA, C1orf174, BICRA, SSH1, RERE, KITLG, ZNF701, UBA52, ABCC4, ELOB, TMEM14C, C15orf61, SLC71A1, MRPS18A, SOCS7, TSTD1, PSME3IP1, KDM2A, MDH2, RPL29, NDUFS6, RRAGA, COX5A, PYURF, TIMM13, AMZ2, DPAGT1, PEX10, RPL23A, STK38L, MPG, RPS25, TXNDC16, ALKBH3, DHRS7B, ANO6, HMGN3, PPCS, TRAP1, DDX39B, PI4KA, SAP130, RPL27, GADD45GIP1, XYLT1, DGKD, DPH5, NDUFA3, DARS1, MRPL10, RPL27A, TXLNG, SUMO2, PPDPF, ZNF699, SURF1, RAD1, CBX3, BUD23, MUL1, SCNM1, MRPL51, SMIM20, HECTD4, RPL36AL, ZNF780B, COX7A2, ZNF84, RAD9A, SHARPIN, RPP25L, SMDT1, POLR2F, FRG1, RREB1, RBM3, LSM2, GGA1, GTF3A, PRDX4, DNAJC30, SZT2, RACK1, RBM15B, COPRS, WWC3, PEAK1, UQCR11, PSENEN, GNS, RPS4X, CYC1, SPTY2D1, COX4I1, UBAC2, ATP5ME, STX18, SUCLG1, EXOSC5, COX6C, GTF2H5, RPS29, DHX32, ZNF438, WDFY4, MRPS15, DNAJC15, VAMP8, FER1L6, HINT3, UQCRQ, PRR13, AUP1, RPS27, MRPL13, RPS6, TRMT112, HDDC2, PPP1R7, RPS27A, ZNHIT1, ATP5F1A, TSPAN14, CSTF2T, NTMT1, CFL1, NDUFB5, PRRG1, NDUFS8, SNF8, MRPL9, CRKL, NRBP2, LIAT1, GTF3C1, USP32, PGLS, DNM2, VPS25, SELENOF, ZBTB39, KRAS, UQCRB, PLK2, CHCHD10, NDUFC1, FBL, EPC2, TZMP1, RNF213, ZNF175, RBM12B, RPS2, SARNP, MPRIP, TMCC1, EEF1AKMT1, CERS6, RPUSD3, ZNF154, PIP5K1C, PAXX, CHPF2, MPC2, ZNF629, NAA10, NCOR2, CBL, KGD4, SRP14, AKR1A1, TMEM59, INO80, KDM6A, ATP5PF, YWHAB, CLPP, PRPF8, NFU1, POLR2G, POLH, JTB, VPS4B, PSMB1, RPP30, TBC1D14, COX18, ZNF333, BTBD6, LGALS9, MRGBP, ENGASE, CAMTA2, RPS24, CYB561D2, SLC22A1, NACA, CLPTM1L, MT-ATP6, KCTD20, MBD1, UBL5, SLC25A39, ATG4A, SRCAP, CAVIN3, MRPL2, RPS18, CRIPT, RPL13A, COX7C, GPI, EFCAB14, MRPL24, EDC4, PHB1, OST4, ZFAND3, TMEM258, ZBTB6, MRPL16, NOP10, HMGXB3, PPP6R1, ETFA, GSTO1, SDHB, DCAF16, UQCR10, SNRNP35, SSR4, RNASEH2C, ACBD5, SNX15, RGP1, NDUFA11, RTRAF, MT-ND3, LAMTOR4, TGFBRAP1, HSD17B10, MDC1, GTF2I, ZDHHC12, OSTC, ZMYND11, TMEM70, SLC4A7, S100A11, ALG3, ZCRB1, OCIAD1, TUSC1, PPIH, SEC16A, MYL6, RPL18A, SLFN5, NDUFA13, GBF1, MPLKIP, ZNF667, STAT2, FAM53C, RPS14, PFDN5, RPS3, ODF2L, PSMG2, BLVRA, UBN1, ELAC1, THRAP3, ANAPC1, SAP18, RPL5, SPG21, TXNDC17, TSN, BRK1, GATD3, ERAL1, CCDC12, COPE, MPV17, NDUFB3, SSU72, ZSCAN29, SLC25A3, FLII, GNPAT, RPS28, RPL19, SREBF1, TMEM230, CIC, RPS21, LOC102724159, YEATS2, BOLA3, PMS2, PEMT, PGK1, DLG5, ERN1, GPN1, ALG1, ATP5F1C, ZFAT, NDUFAF8, SLIRP, RPSA, ZFPL1, MRPL23, ANP32B, SVIP, ATP5MK, PEX7, NDUFB8, ENTPD4, DDX23, RPL10A, PSMD10, ATXN2L, MTCH2, SLC39A4, COMT, HMBS, RPL6, FH, SPCS1, HSPB1, PREB, NAA38, EMC4, ALG8, ADA2, ZNF160, RPS6KB2, DYNLL2, EIF3F, PPP6R2, FTCDNL1, BCAP31, PPP1R9B, PDZD11, ROMO1, UEVLD, PET100, FBXO11, RTF1, H3-3A, PSMB3, CDC40, BICD2, LAGE3, RPS5, SMIM7, HPRT1, ZNF319, THAP7, MAML1, ATXN1L, RAB2A, MRTFA, CYBA, ANGEL2, ZNF275, TMSB10, SWI5, KLC1, MGMT, RAI1, ACOT7, FBXL18, RETREG1, RPL21, RORA, EEF1D, ATXN2, COA1, TMED4, SRP9, DNAJC19, NAXE, TIMM17B, SIVA1, NDUFB4, RPS16, MFF, MRPS18B, SETD1B, NEURL4, UQCC6, PHC1, AP2S1, RAB11A, EIF3K, MRPL37, TMED3, ZNF687, TMEM179B, ABHD16A, UQCRFS1, RPS23, TBCB, CAMTA1, IAH1, PLXNA3, C1orf35, TATDN1, KAZN, ZC3H4, SEC22A, UBA1, CCDC25, PRPF31, UQCRH, SUPT20H, NDUFB6, EMILIN2, RPL8, ATP11A, GLYR1, BCL2L12, COQ9, VKORC1, SSNA1, THOC7, SNRPD2, GYG1, PCBP2, NUDT2, IFT25, AGA, TMEM14B, GATB, ASB7, BET1, LRRC23, RPL10, RPS15, CREBBP, NDUFA8, ZNF654, PDHA1, BRD1, MRPS33, ATP5MC1, SEMA3C, RPL24, PPP1R14B, BABAM2, GSS, MAP2K1, WIZ, BTBD9, POLR2I, SIPA1L3, PIN4, MFAP3, ECI1, VPS28, DOCK10, NUMA1, TXN2, PCBD1, CWC15, MORN2, ATP5PD, MRPL34, DIP2C, NOTCH2, ZNHIT3, UQCC1, LYSMD3, AGRN, RBX1, CHMP2A, NDUFB7, TACO1, TBC1D9B, AP2B1, ADCY7, EEF1AKMT2, NABP2, MT-CO2, IFT43, TAF15, IREB2, METRN, NOSIP, NDUFA5, TMEM134, TOR2A, PARK7, DUSP23, FZD6, FAM234B, COMMD6, POP4, DCTD, PLEC, AKR7A2, CNST, MTX2, SRA1, HSPA14, ZXDB, LATS2, NDUFS4, KMT2D, NDUFS3, COX6B1, PTPRC, KMT2B, MTCL2, GPATCH1, RPL12, VPS33B, OTUB1, FUOM, COMMD4, JOSD2, CNPY2, CPEB3, RPL9, VRK3, PEX16, ANAPC16, SEC11C, DNAJC5, VAPA, TNNI2, EIF3D, PHB2, CDC37L1, RPL23, MPC1, ZNF574, TMEM141, MAP3K8, NDOR1, PTGES2, TUBGCP6, HCFC1, TAX1BP3, PTRHD1, RBSN, RPL26, MRPS6, RPL31, NPHP4, METTL4, MRPL40, RNF181, RPL35A, CYB5A, SKIC8, PPP1R26, TPI1, PPIE, COX5B, PRDX3, NDUFA9, MYO10, PTMA, SNRPC, GET1, NDUFC2, RAD51C, DECR1, FAU, RPS7, KDM4C, EIF3E, MRPL55, PKD1, NDUFAB1, TSHZ3, TET3, SCML1, APOC1, HIKESHI, RPL11, ARID1A, NUTF2, RPL39, CEP104, EIF3G, OCRL, CKS1B, GGH, EEF1A1, PRDX5, RPS13, TIMM21, TRAPPC10, PDP2, EIPR1, HMOX2, IDH3G, PRXL2A, HDHD5, ZNG1A, RPS15A, MRPS34, FASTK, RPS10, SLC7A6, CMPK1, UQCC2, MGST3, ECSIT, SLC50A1, ZCCHC14, FAM174A, CLTB, NDUFB11, ZSWIM3, COX6A1, C1D, CAD, YIPF2, SMIM10L1, ZNF33A, ARHGEF11, CCNQ, CAPNS1, PRDM2, LAMTOR2, NDUFAF1, NSDHL, PHOSPHO2, RDH11, CCDC167, NDUFA1, SMUG1, SNX19, RAB43, CHCHD5, NDUFA10, ATP5F1B, RPL3, ATP6V1F, CCNY, SRRM2, ITGAV, RPL28, RANBP10, ACTR2, CANT1, MLF2, RPLP2, CEP170B, PLEKHM1, VPS33A, MAPKBP1, UBAP2, ATRAID, BAD, ATP5MC2, MRPS14, TM2D1, MICA, EIF3H, TMEM219, ARF5, HTT, NDUFS5, ARPC3, EIF4ENIF1, CYP51A1, ARHGAP33, GRHPR, UIMC1, CD63, PHF8, MAP3K7, RTN4IP1, GOT2, BCOR, SH3BGRL3, VPS29, SEC11A, SLC49A3, BLOC1S1, PRKAA1, HDAC8, RWDD1, PTK2B, ZMAT5, PPIA, GPS1, NDUFAF3, NDUFA6, AMBRA1, PDPK1, RPLP0, MPDU1, NSUN6, SEC31A, PTPDC1, MLLT1, PATL1, ZNF623, F8A1, RPL4, ZNF234, TSPO, PDCD6, NDUFA2, AP3S1, VDAC3, RPL36, SPAG7, RPS11, COPZ1, UNC119B, COXFA4, KDM5D, SUN1, CTNND1, NCBP2AS2, NOMO2, STYXL1, TNRC18, ESR1, BTF3, NDUFB1, NEU3, ELP5, MRPL35, STX17, RASA2, ACOT13, HCN2, CFAP68, PMPCB, RPL18, NRM, ERI3, ZBED4, ALG5, RPS9, LZIC, RPS20, GUK1, PRADC1, NIPA1, MAST2, ACIN1, RCOR1, NSMCE1, RPL7A, EHBP1, COMMD3, NEDD8, PSMD5, ATP5MC3, UQCC3, ATP1B3, RPL32, MRPS9, BRPF3, CISD3, DCTN3, EIF3I, PPA2, GFUS, PTPN23, G3BP2, UBAP2L, HIPK1, POGZ, MICOS13, FKBP1A, SLX4, NANS, TSEN15, MT-CO3, SMCR8, SLC6A6, KDM5C, BLTP3A, SKP1, RPL34, PGM2, ARLN, AMN1, MED11, MMAB, RPS26, PAAF1, GK5, ANKRD16, CHCHD1, PHPT1, RPL26L1, GEMIN8, GABARAPL2, MRPS31, S100A6, LCMT1, OSBP, MT-CYB, NDUFB2, ATP5MF, SNX3, GHITM, SLC25A11, CENPH, ALG9, RTL8C, MEA1, MBTPS2, LSM3, SLC41A3, UPF1, MRPL43, MRPL54, PSMA7, POLR2L, ECHS1, ATRN, SRGAP2B, RPL14, POLE4, CEP76, MRPL20, GLRX5, MRPL58, ZNF514, SERF2, SLC25A5, EMC2, HINT1, POP7, ITPRIPL2, TMEM203, TAOK2, IMPDH2, MGAT5, GAPDH, SSR2, MAU2, ZSCAN20, COX8A, ZNF142, LSM4, TFPT, ZDHHC8, CHFR, ALG14, SF3B6, ANAPC15, RPS3A, PCNX4, RAPH1, B9D2, TMEM147, ACTR6, GMFG, PPP1CA, ISOC2, FAM193A, SF3A1, CFAP36, RPLP1, MBD2, SDHAF3, RSL24D1, SWSAP1, RPL7, PCK2, LY96, CIB1, RPL35, XTBD1, APEX1, LSM5, SNAPC4, BANF1, PNKP, MTOR, HTRA2, MIF, RNF111, SCYL3, STK35, ZNF79, APRT, SHMT2, TAF4, HMGCS1, NDUFS7, TMEM242, ZNF417, MBD6, KIF9, ATP6V0B, PICALM, GEMIN6, ISCA2, AFF1, NDUFA12, SDHD, ATP5F1E, PCNX3, CCNT2, EPG5, TIMMDC1, RPL38, RPL15, UROD, ZNF576, ATP5MJ, GABBR1, MSRA, LYSET, ATP5PB, RPL37, COX7B, PFN1, OAZ1, TMEM205, HDDC3, STUB1, ZNF527, ZSWIM8, MRPS7, UFC1, UBB, RPS19, RAB11FIP2, MMP24OS, SF3B5, ATP5PO, RPL30, SEPHS1, RPL37A, AGTRAP, RBM22, ANAPC11, RIPK1, PAIP2, ATPAF2, RBIS, CETN2, CDYL2, FAM89B, UROS, BABAM1, LAMTOR1, EXOSC1, FIS1, ZXDC, SLC67A2, APOM, PRRC2A, ZFP41, POLR2A, DNAJC4, GNE, URM1, RNF5, FBRSL1, TRAPPC2B, RAB13, TMEM9B, SNX13, USP53, SMIM26, TMEM186, SLC35B1, LEMD3, MRPL44, MIA3, MYH9, ZMIZ1, NBDY, HIGD2A, POLR2H, FARS2, ZNF646, TYK2, NDUFB9, TUFM, MT-CO1, MDH1, MZT2B, ASXL1, MRPS21, L2HGDH, RPS8, CENPX, MT-ND4, ISY1, C15orf40, SUMO1, TULP3, UHRF2, C19orf53, ZNF320, MESD, GGA3, MZT2A, RILP, ATP6AP2, GPR107, TYROBP, MEAF6, DENND4B, PARS2, SNX17, ATP6V0E1, NDUFS2, MSN, CMC1, GCDH, TOP3A, GALK1, CHMP6, RPS4Y1, COMTD1, COA3, ATP5F1D, RNF169, CAPG
